Paper: PMC6731588
Source: Rummagene, which extracts columns of genes from supplementary tables. Genes are given as human symbols even where the study used another organism, and not in the table's order.

Column: 12885_2019_6119_MOESM1_ESM.docx-0-Gene_names
Caption: 22 proteins were identified as the new interacting partners of hnRNP K (Additional file **1**)  Table S1. hnRNP K interacting proteins identified in this study (DOCX 17 kb)
Genes (18): H1-2 TOP1 H1-3 CCAR2 ACTB HNRNPL MYH9 IGF2BP3 EIF2S3 H1-4 DDX41 HNRNPUL2 DDX5 IGF2BP2 RPS8 PABPN1 DDX17 FAM120A
